Source: Rummagene, which extracts columns of genes from supplementary tables. Genes are given as human symbols even where the study used another organism, and not in the table's order.

Genes (216): ACADVL, ADAM8, ADGRG4, AGAP6, AK5, AKAP12, ALDH3B1, ALLC, ALMS1, ALPK2, AMOT, ANKRD31, AP3B2, APOBEC3H, ARHGAP39, ARHGEF26, ARMC9, ART5, ATF7IP2, BANP, BRD2, CACNA1S, CAPN12, CARS2, CCDC40, CCDC69, CD200R1L, CD207, CDC27, CDCP2, CDKL1, CDKN2AIP, CDSN, CEP68, CES1, CFAP251, CHIA, CNDP1, COBL, COL20A1, COL26A1, COL6A5, CPQ, CREB3L1, CSMD1, CTBP2, CTNNA2, CTU2, CWH43, CYFIP2, CYP4F8, DAAM2, DEFB126, DIP2A, DIXDC1, DMRTA2, DOK3, DPF3, DRC8, EI24, EME1, ENTREP1, EPCIP, ERGIC1, EXOC6B, FAM13C, FAM90A1, FERD3L, FGFR3, FHIP2B, FOLR3, FRG2C, FXR2, GARIN2, GLIPR1L2, GOLGA6L2, GOT1L1, GPATCH4, GPBAR1, GRIA3, GRIP2, GRM6, HAVCR1, HEATR5A, HERC6, HLA-G, HRNR, HS6ST2, HSPBAP1, IPO11, ISCU, ITIH5, KCNJ12, KIF19, KIR2DL1, KIZ, KMT2C, LRRC17, LTBP4, LUC7L3, MAGEF1, MAN1B1, MAP3K1, MCF2L, MEOX2, MPP4, MS4A14, MTPAP, MUC13, MUC3A, MUC4, MUC5B, NDUFS7, NEK3, NOP16, NOX1, NPVF, NR1H2, NUP54, NUTM2F, OBP2A, OLFM1, OPLAH, OR2B11, OR2T4, OR4C3, OR4C5, OR4X1, OR6C1, OR7C2, OR8I2, OXA1L, P2RX5, P3H3, PABPC1, PAK1, PAX8, PCLO, PCMTD1, PDE11A, PIEZO1, PIK3C2G, PKD1L2, PLCD3, PLEKHA2, PLK5, PNPLA2, PPP1R9B, PRIM2, PRRC2C, QRICH2, RABGGTB, REC8, RECQL4, RHBG, RNF112, RTTN, SACK1B, SACK1G, SCN2B, SERINC2, SETBP1, SH3BGR, SHROOM4, SLC24A1, SLC24A4, SLC25A45, SLC27A3, SLC38A10, SLC41A3, SMAD5, SMPDL3B, SNRPC, SP100, SPACA6, SPAG7, SPATA31F3, SPPL2B, SPRN, SPTY2D1, SRRM3, SYNGR1, SYNM, SYT15, TIGD6, TMEM37, TNFRSF12A, TP53I11, TP53TG5, TPM1, TPM2, TPPP, TPSD1, TRIM52, TRIOBP, TRPV1, TTN, TUT7, UBAC1, UBXN8, UNC93B1, USP20, USP42, VEGFC, VPS11, VSIG10L, WDR90, WNT16, XPC, YTHDF3, ZNF274, ZNF284, ZNF516, ZNF518A, ZNF534, ZNF605
Column: gb-2010-11-9-r91-S2.XLSX-supp_table_2-Gene_ID
Caption: to be in LD with already known disease-associated (rather than disease-causing) variants. We identified **2**  Additional file 2Supplementary tables. Table S1: novel variants in LD with heterozygous polymorphisms previously associated with disease. Table S2: indels in coding sequence regions. Table S3: Tajima's D values. Table S4: re-sequencing results of 26 coding indels  Click here for file

Genes (218): ACADVL, ADAM8, ADGRG4, AGAP6, AK5, AKAP12, ALDH3B1, ALLC, ALMS1, ALPK2, AMOT, ANKRD31, AP3B2, APOBEC3H, ARMC9, ART5, ATF7IP2, BANP, BRD2, CACNA1S, CAPN12, CARS2, CCDC40, CCDC69, CD207, CDC27, CDCP2, CDKL1, CDKN2AIP, CDSN, CEP68, CFAP251, CHIA, CNDP1, COBL, COL20A1, COL26A1, COL6A5, CREB3L1, CSMD1, CTBP2, CTNNA2, CTU2, CYFIP2, CYP4F8, DAAM2, DEFB126, DIP2A, DIXDC1, DMRTA2, DNHD1, DOK3, DPF3, DRC8, EI24, EME1, ENTREP1, EPCIP, ERGIC1, EXOC6B, FAM13C, FAM90A1, FERD3L, FGFR3, FHIP2B, FLG2, FMN1, FOLR3, FRG2C, FXR2, GARIN2, GLIPR1L2, GOT1L1, GPATCH4, GRIA3, GRIP2, GRM6, HAVCR1, HEATR5A, HERC6, HLA-A, HS6ST2, HSPBAP1, HYDIN, IPO11, ISCU, ITIH5, KCNJ12, KIF19, KIR2DS4, KIZ, KMT2C, LENG9, LRRC17, LTBP4, MAGEF1, MAN1B1, MEGF8, MEOX2, MMP28, MPP4, MS4A14, MUC13, MUC3B, MUC4, MUC5AC, MYO15B, NATD1, NDUFS7, NEK3, NOP16, NOX1, NPVF, NR1H2, NR2E3, NUP54, NUTM2F, OBP2A, OLFM1, OPLAH, OR10J5, OR2B11, OR2T4, OR4C3, OR4C5, OR4X1, OR6C1, OR7C2, OR8I2, OTX1, OXA1L, P2RX5, P3H3, PADI6, PAK1, PAX8, PCDHA3, PCLO, PCMTD1, PDE11A, PIEZO1, PIK3C2G, PKD1L2, PLCD3, PLEKHA2, PLK5, PNLIPRP2, PPP1R9B, PRICKLE4, PRIM2, PRRC2C, QRICH2, RABGGTB, REC8, RECQL4, RHBG, RNF112, RTTN, S100B, SACK1B, SACK1G, SCN2B, SEBOX, SERINC2, SETBP1, SH3BGR, SHROOM4, SIGLEC12, SLC24A1, SLC24A4, SLC25A45, SLC27A3, SLC38A10, SLC41A3, SMAD5, SMPDL3B, SNRPC, SP100, SPAG7, SPRN, SPTY2D1, SRD5A2, SSRP1, SYNGR1, SYNM, SYT15, TEX13A, TIGD6, TMEM37, TNFRSF12A, TP53I11, TP53TG5, TPM1, TPM2, TPPP, TPSD1, TRIM52, TRIOBP, TRPV1, TTN, TUT7, UBAC1, UBXN8, UNC93B1, USP20, USP42, VEGFC, VPS11, XPC, YTHDF3, ZNF2, ZNF274, ZNF284, ZNF516, ZNF518A, ZNF586, ZNF595, ZNF605
Column: gb-2010-11-9-r91-S2.XLSX-supp_table_2-Gene_Name

Genes (18): ADGRG4, AKAP12, ALPK2, CPQ, DMRTA2, DPF3, HERC6, LRRC17, MS4A14, NOX1, NPVF, NUP54, REC8, SACK1B, SERINC2, SETBP1, SMPDL3B, SPTY2D1
Column: gb-2010-11-9-r91-S2.XLSX-Supp_table4-Gene_ID

Genes (21): ADGRG4, AKAP12, ALPK2, DMRTA2, DNHD1, DPF3, HERC6, LRRC17, MS4A14, NOX1, NPVF, NUP54, PRICKLE4, REC8, SACK1B, SERINC2, SETBP1, SMPDL3B, SPTY2D1, SRD5A2, ZNF2
Column: gb-2010-11-9-r91-S2.XLSX-Supp_table4-Gene_Name

Paper: PMC2965383
